Gene lists read by software from the paper's tables and supplementary files (Rummagene). Names were converted to human gene symbols, whatever the organism studied; row order is not kept.

Genes (8): VGF, AGTR1, TIMP3, CSGALNACT2, RASSF1, GULP1, DAPK1, FHIT
Column: 12885_2022_Article_10227.nxml--Gene; 12885_2022_10227_MOESM2_ESM.docx-0-Methylated_genes; 12885_2022_10227_MOESM2_ESM.docx-2-Unnamed_0; 12885_2022_10227_MOESM2_ESM.docx-5-Gene
Caption: AGTR1, DAPK, FHIT and TIMP3 genes significantly associated with p16 positive cases (P = 0.0**4**)  Characteristic summary of 8 methylated genes in OPSCCsAGTR1CSGALNACT2DAPKFHITGULP1RASSF1ATIMP3VGF

Genes (9): FHIT, VGF, GULP1, RASSF1, AGTR1, ACTB, TIMP3, DAPK1, CSGALNACT2
Column: 12885_2022_10227_MOESM2_ESM.docx-1-Gene_Symbol
Caption: neck squamous cell carcinomas (HNSCCs) as others, and we reported previously [DAPK [9], FHIT [**1**]  Additional file 2: Supplementary Table S1. Candidate promoter methylated genes. Supplementary Table S2. Primers and probes for QMSP. Supplementary Table S3. Association of methylation markers with clinicopathological data (n=94). Supplementary Table S4. Classification of cases based on p16 and RB Staining. Supplementary Table S5. Correlation of QMSP values with p16 and RB expression (Mann-Whitney U test)

Paper: PMC9641857
